Paper: PMC11753331
Source: Rummagene, which extracts columns of genes from supplementary tables. Genes are given as human symbols even where the study used another organism, and not in the table's order.

Column: 467_2024_6479_MOESM2_ESM.docx-0-Gene_symbol
Genes (69): ACE, ACTG2, AGT, AGTR1, BNC2, CCNQ, CELSR3, CEP55, CHD7, CTU2, DHCR7, DSTYK, EYA1, FGF20, FOXC1, FRAS1, FREM1, FREM2, GATA3, GFRA1, GLI3, GPC3, GREB1L, GRIP1, HAAO, HNF1B, HOXA13, HPSE2, ITGA8, JAG1, KDM6A, KMT2D, KYNU, LIFR, LRIG2, LRP4, MYOCD, NADSYN1, NIPBL, NOTCH2, NPHP3, NPNT, NRIP1, PAX2, PBX1, PLVAP, REN, RET, ROBO1, ROBO2, ROR2, SALL1, SIX1, SIX2, SIX5, SLIT2, SOX17, SRGAP1, STRA6, TBC1D1, TBX18, TFAP2A, TMEM260, TNXB, TRAP1, WBP11, WNT4, ZIC3, ZMYM2
